Source: Rummagene, which extracts columns of genes from supplementary tables. Genes are given as human symbols even where the study used another organism, and not in the table's order.

Genes (5): CLIC1, C6orf47, MSH5, BAG6, GPANK1
Column: srep04802.pdf-1-G1; srep04802.pdf-3-Table_3

Paper: PMC3999454
